Gene lists read by software from the paper's tables and supplementary files (Rummagene). Names were converted to human gene symbols, whatever the organism studied; row order is not kept.

Genes (14): ARHGEF9, BCL10, CRK, EREG, NR4A2, PLEKHG6, PRKACA, PSD2, PTGES, RORC, SAMD4A, SPDEF, UBIAD1, YAP1
Column: 41467_2019_13315_MOESM7_ESM.xlsx-Suppl_Fig_1d-RT-qPCR_based_gene_expression_in_SH-SY5Y_and_CHLA-20_cells_transduced_with_gRNAs_targeting_15_genes_to_confirm_CRISPR_SAM_activity; 41467_2019_13315_MOESM7_ESM.xlsx-Suppl_Fig_6a-RT-qPCR_based_gene_expression_in_Karpas_299_or_SU-DHL-1_cells_transduced_with_gRNAs_targeting_specific_genes

Genes (24): BDNF, CLYBL, COPZ2, EGR4, EML2, ETV1, FAIM2, FOXP1, KRAS, MET, MFSD2A, MYC, NIN, NKX2-4, NPY, PIK3CD, PIM1, PRRX2, RRAS, SAGE1, SEMA4A, SSBP3, SURF2, UTF1
Column: 41467_2019_13315_MOESM7_ESM.xlsx-Suppl_Fig_3c-RT-qPCR_based_gene_expression_in_SH-SY5Y_cells_transduced_with_gRNAs_targeting_candidate_resistance-inducing_genes; 41467_2019_13315_MOESM7_ESM.xlsx-Suppl_Fig_4c-RT-qPCR_based_gene_expression_in_CHLA-20_cells_transduced_with_gRNAs_targeting_candidate_resistance-inducing_genes

Paper: PMC6883072
